Gene lists read by software from the paper's tables and supplementary files (Rummagene). Names were converted to human gene symbols, whatever the organism studied; row order is not kept.

Genes (6): ATP5PF, F2, F3, F5, F7, F8
Column: JAMC2019-8391263.nxml--LPLC_fractions
Caption: chromatographic profile were reunited in eight final fractions (F1–F8) whose yields are reported in **Table 2**  SML1 fractions obtained by LPLC and tested on human leukaemia cells (HL-60)F1F2F3F4F5F6F7F8

Paper: PMC6701278
